Paper: PMC12109542
Source: Rummagene, which extracts columns of genes from supplementary tables. Genes are given as human symbols even where the study used another organism, and not in the table's order.

Column: biomedicines-13-01022.nxml-Table_1-Gene_Name
Genes (22): ABCC1, ADORA2B, CAMLG, CD180, CDK7, CORT, DHX36, FABP2, FGF5, FLCN, HLA-DQA1, ITGB5, KCNJ13, MGAM, MUCL1, NDUFC2, NRG1, OPRL1, PSMB1, RGS12, RPTOR, SLC5A9

Column: biomedicines-13-01022.nxml-Table_3-Compound
Genes (8): CDK7, FGF5, ITGB5, MGAM, NDUFC2, NRG1, PSMB1, RGS12
